Gene lists read by software from the paper's tables and supplementary files (Rummagene). Names were converted to human gene symbols, whatever the organism studied; row order is not kept.

Genes (8): ATP5PF, C2, CD80, DIO3, ENPP3, F3, F9, MSH5
Column: pgen.1007319.s002.xlsx-Sheet1-Unnamed_1
Caption: fixed concentration of the azole miconazole and monitored growth relative to the erg3Δ strain (**S2 Table**)  Growth of S. cerevisiae SGA mutants that displayed hypersensitivity to miconazole.(XLSX)  Click here for additional data file

Paper: PMC5922528
